Paper: PMC4201940
Source: Rummagene, which extracts columns of genes from supplementary tables. Genes are given as human symbols even where the study used another organism, and not in the table's order.

Column: v1.xml-Table_1-Gene
Genes (15): CDH6, FABP3, CDH5, VIM, ALDOB, PLIN2, ALDOA, CDH2, FABP5, CDH11, ENO1, ADM, ALDOC, FABP1, ENO2
